Paper: PMC7821488
Gene lists read by software from the paper's tables and supplementary files (Rummagene). Names were converted to human gene symbols, whatever the organism studied; row order is not kept.

Column: 13578_2021_539_MOESM1_ESM.docx-2-Gene_Name
Caption: For overexpression of SOX4 and HDAC**1**  Additional file 1: Figures S1-S5. Showing characterization of SOX4-overexpressing CRC cells, the stimulatory effect of SOX4 on the frequency of sphere-forming and tumor-initiating CRC cells, GO analysis of differentially expressed proteins, PPI network of differentially expressed proteins, characterization of SOX4-knockdown CRC cells, characterization of SOX4-overexpressing HDAC1-knockdown CRC cells, the necessary role of HDAC1 for SOX4 promoting CSCs markers, characterization of HDAC1-overexpressing CRC cells, the stimulatory effect of HDAC1 on the expression of CSCs markers, HDAC1 predicts poor prognosis of colorectal cancer patients, SOX4 transcriptionally activates HDAC1 by directly binding to HDAC1 promoter. Tables S1-S4. Showing the primers and antibodies used in this study as well as differentially expressed proteins identified by proteomics study, top 5 PPI network modules
Genes (213): A2M, AARSD1, ACAD9, ACAP2, ACAT2, ACOT7, ACSL3, AHCY, AHSG, AK1, ALB, ALDH1A3, ALDH9A1, ALDOC, ALYREF, ANKZF1, APLP2, APOA1, ARF4, ARHGAP35, ARK2N, ASNS, ATP2B1, ATP5PO, CAPN1, CASP6, CAV1, CDC20, CDCP1, CFAP100, CISD2, CLIC1, CORO1B, COXFA4, CPOX, CRNKL1, CTH, CTNNA2, CTPS2, CTTN, DAP3, DDX39A, DDX3X, DDX5, DHCR24, DNAJA1, DNAJA3, DNAJC17, DSG2, ECH1, EEF1A1, EEF1A2, EEF2, EHD1, EIF3I, EIF3M, ENAH, EPB41L1, EWSR1, EZR, FAM120A, FN3KRP, G3BP1, GAMT, GAPDH, GFM2, GFPT2, GIPC1, GOLGB1, GOSR1, GRHPR, GRWD1, GSTZ1, H2AX, H2BC13, H3C1, H4C1, HDAC1, HEXIM1, HNRNPA0, HNRNPC, HNRNPD, HSP90AA1, HSP90AB1, HSPA8, IER3IP1, IPO5, KIFBP, KPNA2, LDHB, LGALS3, LRPPRC, LSM4, LTF, MACROH2A1, MAGEB2, MAN2B1, MANF, MKI67, MOSPD2, MOV10, MRPL15, MRPL27, MRPL3, NCAPG, NCBP3, NCSTN, NDRG1, NF2, NGDN, NME2, NPC2, NPLOC4, NSUN2, NT5C3A, NT5DC1, NUCB2, NUDCD1, NUDT21, OTUB1, P4HA1, PAAF1, PALS1, PATE1, PCM1, PEBP1, PES1, PNPT1, POLR1D, RACK1, RAN, RCC2, RHPN2, ROCK1, RPL10, RPL11, RPL13, RPL15, RPL18, RPL19, RPL23A, RPL24, RPL27A, RPL30, RPL32, RPL36, RPL36A, RPL4, RPL7, RPS10, RPS11, RPS13, RPS14, RPS18, RPS19, RPS2, RPS20, RPS25, RPS26, RPS27A, RPS27L, RPS3, RPS5, RPS6, RPS8, RPS9, RRM1, RRM2, RRP12, RSF1, SDC4, SEC62, SERPINC1, SFXN5, SIRT5, SLIRP, SMARCA5, SMARCAD1, SMYD5, SNAPIN, SNRPC, SNRPD2, SNRPN, SNTB2, SRSF9, STIM2, SUN1, TAF15, TARDBP, TBC1D9B, TK1, TMEM65, TOM1L2, TOMM20, TOMM34, TRIM25, TTC19, TUBB, TUBB4B, UBAP2, UBASH3A, UBE2D2, UBE2I, UBE2S, UBE4A, USP36, UTP4, VDAC1, VTN, WDR12, YIPF5, YRDC, ZYX
